Source: Rummagene, which extracts columns of genes from supplementary tables. Genes are given as human symbols even where the study used another organism, and not in the table's order.

Genes (46): ACACA ACVRL1 AKT3 ANXA1 AR ARID1A BAX BCL2 BCL2L11 CCNE1 CDH3 CDKN1B CHEK1 EGFR ERBB3 ESR1 ETS1 G6PD GATA3 INPP4B IRS1 KIT LCK MAPK9 NOTCH1 PGR PRDX1 PREX1 PRKCA RAD50 RAD51 RICTOR RPS6KB1 RPTOR SMAD3 SRC STMN1 TFRC TGM2 TIGAR TP53BP1 WWTR1 XRCC1 XRCC5 YAP1 YWHAZ
Column: fonc-14-1227151.nxml-Table_2-mRNA_Symbol; DataSheet_1.xlsx-Table_S8-Table_S8_Annotation_of_the_proteins_whose_expresion_was_significantly_correlated_with_KDM7A-DT_expression_available_from_TCGA_breast_cancer_dataset

Genes (45): ACACA ACVRL1 AKT3 ANXA1 AR ARID1A BAX BCL2 BCL2L11 CCNE1 CDH3 CDKN1B CHEK1 EGFR ERBB3 ESR1 ETS1 G6PD GATA3 INPP4B IRS1 KIT LCK MAPK9 NOTCH1 PGR PRDX1 PREX1 PRKCA RAD50 RAD51 RICTOR RPS6KB1 RPTOR SMAD3 SRC STMN1 TFRC TGM2 TIGAR TP53BP1 WWTR1 XRCC1 YAP1 YWHAZ
Column: fonc-14-1227151.nxml-Table_2-Protein_Symbol

Genes (1459): AATF ABCE1 ABCF1 ABCF2 ABCG1 ABHD17C ABL1 ABRAXAS2 ACACA ACIN1 ACP1 ACSL3 ACTR3B ADAMTS5 ADAMTS9 ADIPOR2 ADO ADORA2B ADRM1 AEN AFF4 AFG2B AFG3L2 AFTPH AGFG1 AGO2 AGPAT5 AHCTF1 AHR AHSA1 AIMP2 AK2 AKAP17A AKAP8 AKAP8L AKIRIN2 ALKBH1 ALKBH2 ALKBH8 ALYREF AMD1 AMMECR1L ANAPC1 ANGEL2 ANKHD1 ANKLE2 ANKRD10 ANKRD11 ANKRD13C ANKRD17 ANKRD46 ANP32B API5 APRT ARFIP1 ARHGEF28 ARID1A ARID2 ARID4B ARIH1 ARL9 ARMC5 ASB6 ASCC3 ASXL2 ATAD3B ATF3 ATF4 ATG14 ATG16L1 ATG4B ATG9A ATIC ATL2 ATP5F1B ATP6V1B2 ATP6V1E2 ATRIP ATXN2 ATXN3 AVL9 BAG5 BANF1 BANP BASP1 BAX BAZ1B BAZ2B BBS10 BCCIP BCDIN3D BCL2L1 BCL2L12 BCL6 BCLAF1 BCOR BCS1L BDNF BEND3 BEND7 BEX1 BHLHE40 BICD2 BMI1 BMP2 BMP6 BNC2 BNIP1 BPTF BRD2 BRD3 BRD4 BRD8 BRIX1 BRMS1 BTF3 BTG1 BTRC BYSL BZW2 C1QBP C2CD4B CAB39 CABLES1 CACNA2D3 CAMLG CAMSAP1 CARD9 CARMIL2 CASC3 CASP1 CBL CCAR2 CCDC137 CCDC22 CCDC59 CCDC86 CCDC88A CCNB1IP1 CCNH CCNK CCT2 CCT5 CCT6A CCT7 CCT8 CD320 CD55 CDC123 CDC34 CDCA4 CDK13 CDKN1A CDKN2AIP CDV3 CEBPB CEBPD CEBPG CEBPZ CEP63 CEP68 CERT1 CGGBP1 CHAMP1 CHCHD4 CHD1 CHD1L CHD2 CHD7 CHERP CHKA CHMP1B CHST2 CITED2 CITED4 CLCF1 CLCN6 CLDN15 CLEC18C CLK1 CLK3 CLK4 CLNS1A CLP1 CLPX CMTM7 CMTR2 CNBP CNOT10 CNOT2 CNOT3 CNOT4 CNOT7 COASY COIL COLEC12 COPS5 COQ10A COQ3 COQ5 COQ8A COQ9 COX10 COX11 CPEB1 CPSF6 CRADD CREB5 CRK CRKL CRLF3 CRLS1 CRYGB CS CSE1L CSGALNACT2 CSK CSNK1G3 CSNK2A2 CSRNP1 CSTF3 CTBP1 CTCF CTDP1 CTPS1 CUX1 CWC22 CWC27 CWF19L2 CXCL5 CYB561D1 CYC1 CYP1B1 CYP26B1 CYP27B1 DAAM1 DACH1 DACT1 DBI DBN1 DCAF12 DCAF7 DCP1A DCUN1D5 DDIT3 DDX10 DDX18 DDX21 DDX27 DDX28 DDX3X DDX47 DDX54 DDX56 DENND4B DEPDC7 DERPC DHDH DHRS4 DHRS4L2 DHX15 DHX16 DHX30 DHX33 DHX36 DHX37 DIABLO DIP2A DKC1 DLEC1 DLL3 DNAI4 DNAJA3 DNAJB1 DNAJB6 DNAJC28 DNASE1L1 DNLZ DNM1L DOHH DOT1L DPF2 DPH2 DPP3 DRG1 DTNA DUS3L DUSP12 DUSP6 DUSP8 DYRK1A DYRK2 EAF1 EBF3 ECE2 ECHS1 ECPAS EDN1 EEF1E1 EEF2KMT EFNB2 EGR2 EID1 EID2 EID3 EIF1 EIF1B EIF2A EIF2B4 EIF2B5 EIF3A EIF3B EIF3D EIF3G EIF3H EIF3L EIF3M EIF4A1 EIF4A3 EIF4B EIF4E EIF4ENIF1 EIF5A EIF5A2 EIF6 EIPR1 ELF2 ELOVL6 ELP2 EMC6 EMC8 EMP2 ENDOG ENHO ENO3 ENTR1 EP300 EPC1 ERAL1 ERC1 ERCC1 ERCC3 ERRFI1 ESRRA ETF1 ETNK1 ETS2 ETV5 EVI2B EXOSC10 EXOSC3 EXOSC4 EXOSC5 EXOSC7 EXOSC9 EYA4 F12 FABP5 FADS1 FADS2 FAHD1 FAM110B FAM117B FAM193A FAM76B FARSA FASN FASTKD1 FASTKD5 FAU FBL FBRS FBXL5 FBXO22 FBXO28 FBXO30 FBXO31 FBXO34 FBXO7 FDFT1 FEM1A FERMT1 FGF2 FIP1L1 FJX1 FKBP4 FLAD1 FLRT2 FMNL2 FNBP4 FOSL1 FOXC1 FOXF2 FOXJ3 FOXK1 FOXK2 FOXN2 FOXO1 FOXO3 FOXO3B FOXR1 FRAT2 FST FTSJ3 FUBP1 FUS FXR1 FZD8 G3BP1 GADD45A GALNT18 GAR1 GAS2L3 GATAD2A GATAD2B GATC GCC1 GCN1 GEMIN4 GEMIN5 GEMIN6 GFOD1 GGNBP2 GIGYF2 GLIS3 GLRX3 GLRX5 GMEB1 GMEB2 GMPS GNB1L GOLPH3 GPATCH3 GPATCH4 GPHN GPN2 GRB10 GRB2 GRPEL1 GRSF1 GRWD1 GSPT1 GSTO2 GTF3C5 GTPBP3 GTPBP4 GTPBP6 GZF1 H1-2 H2AC18 H2AC20 H2AC21 H2AC25 H2AC8 H2AJ H4C5 H4C8 HACL1 HAS2 HBP1 HCFC1 HDDC3 HDHD5 HEATR3 HECA HECTD1 HEXD HEXIM2 HGS HINFP HIVEP1 HLX HMBS HMGCS1 HMOX2 HNRNPA0 HNRNPA1 HNRNPA3 HNRNPAB HNRNPD HNRNPF HNRNPH1 HNRNPH3 HNRNPL HNRNPM HSF1 HSP90AB1 HSPA4 HSPA9 HSPBAP1 HSPBP1 HSPD1 ID4 IDH3B IER3 IFRD1 IFRD2 IGBP1 IGF1R IGFBPL1 IL13RA2 IL1R2 IL24 ILF3 IMP3 IMP4 INA ING3 INSIG1 INTS2 INTS5 INTS6 INTS7 IPCEF1 IPO11 IPO7 IQCN IRF2BP1 IRF2BP2 IRS1 IRS2 ITPR1 ITPRIP IWS1 JADE3 JAG1 JARID2 JMJD1C JMY JUN KANSL1 KAT2A KAT6A KBTBD11 KBTBD2 KBTBD8 KCNE5 KCNJ2 KCTD12 KCTD13 KCTD5 KCTD8 KDM2A KDM3B KDM5B KDM6A KEAP1 KHDC4 KHDRBS3 KHSRP KIF2A KIFC3 KLC4 KLF10 KLF11 KLHL24 KLHL35 KMT2A KMT5A KMT5B KPNA6 KRTAP1-3 KRTAP1-5 KRTAP2-1 KRTAP9-8 KTI12 KYNU L3MBTL2 LARP1 LARP1B LARP4 LARP4B LARS1 LAS1L LCMT2 LDLR LEAP2 LEMD2 LEMD3 LEO1 LETM2 LIAS LIPT1 LONRF1 LPIN1 LRATD2 LRCH3 LRPPRC LRRC14 LRRC41 LRRC8D LSM12 LSM14A LTV1 LYAR MACROD1 MAD2L1BP MAEA MAFB MAFF MAFG MAML1 MAOA MAP2K4 MAP2K7 MAP4 MAPK8IP1 MAPKAPK5 MARCHF3 MARCHF7 MARK2 MAT2A MATR3 MBLAC2 MBP MCAT MCL1 MCTP1 MCUR1 MDH2 ME2 MED1 MED10 MED17 MED27 MED6 METAP1 METAP1D METAP2 METTL13 METTL21A METTL5 MFN2 MID1IP1 MIDN MIEF1 MIS12 MKRN1 MKX MLC1 MMACHC MMP3 MNT MORC2 MORC3 MRFAP1 MRFAP1L1 MRM3 MRPL18 MRPL2 MRPL21 MRPL22 MRPL24 MRPL3 MRPL32 MRPL35 MRPL36 MRPL37 MRPL39 MRPL4 MRPL42 MRPL44 MRPL45 MRPL46 MRPL47 MRPL50 MRPL51 MRPL54 MRPL58 MRPL9 MRPS10 MRPS11 MRPS12 MRPS15 MRPS18A MRPS18B MRPS18C MRPS2 MRPS21 MRPS22 MRPS26 MRPS30 MRPS31 MRPS35 MRPS5 MRTO4 MSH6 MSL3 MSMO1 MTA1 MTAP MTERF3 MTF1 MTFR1 MTG1 MTHFD2L MTIF2 MTMR9 MTPAP MTREX MTX3 MYBBP1A MYC MYLIP MYNN MYPN N4BP2L2 NAB2 NABP2 NACA NAMPT NAV3 NBEA NCOA5 NDRG2 NDUFA9 NDUFS3 NDUFS8 NDUFV2 NECTIN3 NELFCD NEMP1 NETO2 NFAM1 NFATC2IP NFE2L2 NFIA NFIL3 NFKBIB NFX1 NFXL1 NGDN NGLY1 NHERF1 NHP2 NIFK NIP7 NIPBL NKIRAS1 NKRF NMD3 NME1 NME7 NOAZFP NOB1 NOG NOL11 NOL7 NOL9 NOLC1 NOP16 NOP2 NOP53 NOP56 NOP58 NOSIP NPM3 NR2C2AP NR3C1 NR4A2 NRBP1 NRG1 NRIP1 NSDHL NSUN2 NSUN5 NT5C3A NTHL1 NTMT1 NUBP1 NUCLEOLIN NUDC NUDCD2 NUFIP1 NUFIP2 NUP153 NUP155 NUP205 NUP35 NUP42 NUP62 NUP88 NUP98 NXF1 NXT1 ODC1 OGA ORC5 OSBP OSBPL11 OTUB1 OTUD1 OTUD4 OVCA2 P2RY11 PA2G4 PABPN1 PAICS PAIP2 PAK1IP1 PAK4 PALM2AKAP2 PAN3 PAPOLA PARL PARP2 PCCB PCF11 PCGF1 PCM1 PDCD2L PDCD6 PDCD7 PDCL3 PDE12 PDE4B PDE4D PDK4 PDP2 PDS5A PDSS1 PDXP PEDS1-UBE2V1 PEF1 PEG10 PELI2 PEMT PER2 PES1 PGAM5 PGBD2 PGS1 PHAX PHB1 PHF14 PHF23 PHF3 PHF5A PHLDA1 PHLDA3 PIAS1 PIAS4 PIBF1 PID1 PIGW PIGY PIK3C2A PIK3R1 PIK3R4 PIM2 PIM3 PINX1 PIP4P1 PITPNC1 PLAG1 PLAGL2 PLCL2 PLEKHA5 PLIN2 PLPBP PM20D2 PMPCA PMPCB PMS1 PNISR PNRC2 PODXL2 POGK POLDIP3 POLE3 POLN POLR1C POLR1E POLR2A POLR2B POLR2D POLR2F POLR2H POLR2J POLR3A POLR3D POLR3E POLR3G POLR3K POLRMT POT1 POU2F1 PPAT PPFIBP1 PPIAL4A PPIE PPIL6 PPM1A PPM1D PPM1G PPP1CA PPP1CC PPP1R10 PPP1R15A PPP1R8 PPP2CA PPP2R2A PPP3R1 PPP6R3 PPRC1 PPTC7 PPWD1 PQBP1 PRDM1 PRDM10 PRELID3A PRICKLE4 PRKAG1 PRKCE PRKCH PRMT1 PRMT3 PRMT5 PRPF19 PRPF38B PRPF4 PRPF40A PRPS2 PRPSAP2 PRRC2A PRRC2B PRRC2C PSMB1 PSMB5 PSMB6 PSMB7 PSMC4 PSMC6 PSMD12 PSMD4 PSMD6 PSMG2 PTBP1 PTGES2 PTGS2 PTHLH PTP4A1 PTPN2 PUF60 PUM1 PUM2 PUM3 PURB PUS1 PUS3 PUS7 PYM1 QRICH1 QSOX2 QTRT2 RAB11FIP2 RAB20 RAB32 RAB8A RAB9A RABEPK RABGGTB RAD23A RAE1 RALGAPB RAN RANBP3 RARA RARS1 RBBP5 RBM12 RBM15 RBM15B RBM22 RBM23 RBM28 RBM34 RBM39 RBM4 RBMX RBPJ RBX1 RCAN2 RCC2 RCE1 RCL1 RDH11 RDH14 RECQL REG3A RERE RERGL RFX1 RFX6 RGS18 RGS20 RHOB RIC8B RIOK1 RLF RND3 RNF114 RNF146 RNF181 RNF19B RNF214 RNF220 RNF4 RNF40 RNGTT RO60 ROCK1 RP9 RPAIN RPAP1 RPAP2 RPAP3 RPF1 RPF2 RPGR RPIA RPL15 RPL23A RPL29 RPL3 RPL36A RPL6 RPL7L1 RPL8 RPP21 RPP25 RPP38 RPP40 RPRD1A RPRD2 RPS15 RPS17 RPS24 RPS26 RPS5 RPS8 RPUSD1 RPUSD2 RPUSD4 RRN3 RRP1 RRP12 RRP15 RRP1B RRP7A RRP8 RRP9 RRS1 RSBN1 RSF1 RSL1D1 RSL24D1 RUNX2 RUVBL1 RUVBL2 RXRB RXYLT1 RYBP S100A9 SAC3D1 SAFB SAFB2 SALL1 SAP18 SARS2 SART3 SATB2 SBNO1 SCAF4 SCAND1 SCD SCNM1 SCO2 SCYL3 SDAD1 SEC14L3 SEC23IP SEC24B SEH1L SELENOI SENP3 SENP6 SEPHS1 SERBP1 SERPINA5 SERPINB2 SERPINB8 SERTAD2 SET SETD1A SETD2 SF3A1 SF3A3 SF3B1 SF3B2 SFMBT1 SFXN4 SGF29 SGTA SIAH1 SIGMAR1 SIN3A SINHCAF SIPA1L2 SIRT1 SIRT4 SIX4 SIX5 SLAIN1 SLAIN2 SLAMF7 SLBP SLC15A4 SLC16A14 SLC20A1 SLC25A15 SLC25A19 SLC25A25 SLC25A26 SLC25A3 SLC25A36 SLC25A38 SLC29A3 SLC35B4 SLC35F2 SLC39A14 SLC3A2 SLC45A4 SLC50A1 SLC6A15 SLC71A1 SLC7A2 SLC7A5 SLTM SLU7 SMARCA4 SMARCC1 SMG1 SMG5 SMG7 SMOX SNAPC2 SNRK SNRNP40 SNRPA1 SNRPB SNU13 SNW1 SNX16 SNX17 SOBP SOCS4 SON SOWAHC SOX11 SOX8 SOX9 SP1 SPEN SPHK2 SPOP SPRY1 SPRY2 SPRY4 SQLE SQSTM1 SRBD1 SREBF1 SRFBP1 SRP68 SRPK1 SRRM2 SRXN1 SS18L1 SSU72 ST7L STAG2 STIP1 STK24 STOML2 STX11 SUPT16H SUPV3L1 SURF6 SUSD3 SYF2 TAF4 TAF5 TAF6 TAF7 TANC2 TARS1 TATDN1 TBC1D15 TBC1D17 TBC1D4 TBK1 TBPL1 TBX3 TCP1 TDG TENT4A TENT4B TERF2 TEX10 TFB1M TFB2M TFIP11 TGIF1 THAP11 THAP12 THAP3 THBD THBS2 THNSL1 THOC1 THOC2 THUMPD2 THYN1 TIAL1 TIGD7 TIMM10B TIMM23 TIMM44 TIPARP TKT TLE1 TLE3 TLK2 TMEFF2 TMEM11 TMEM115 TMEM135 TMEM154 TMEM170A TMEM170B TMEM174 TMEM222 TMEM33 TMEM41B TMEM69 TMEM79 TMEM81 TMX2 TMX4 TNFAIP6 TNFRSF10D TNFRSF19 TNFRSF8 TNFSF11 TOMM22 TOMM40 TOMM6 TOP1MT TOPORS TP53INP1 TP53RK TPI1 TRAP1 TRIB1 TRIM11 TRIM23 TRIM24 TRIM27 TRIM28 TRIM33 TRIM4 TRIM41 TRIM47 TRIM61 TRIT1 TRMT1 TRMT10C TRMU TRUB1 TSEN34 TSLIG1 TSPYL5 TSSC4 TTC32 TTC4 TTC5 TTC9C TTF2 TTLL12 TUFM TUT1 TWIST2 TXNL4B TYSND1 TYW3 U2AF1L4 UBALD1 UBAP1 UBE2D2 UBE2D3 UBE2G1 UBE2H UBE2I UBE2M UBE2O UBE2Z UBE3A UBFD1 UBIAD1 UBL3 UBQLN1 UBQLN4 UBR5 UCK2 UFC1 UFSP1 UGT2B11 UIMC1 UPF1 UPF2 UPF3A UPF3B UQCC1 UQCRFS1 USP10 USP14 USP3 USP33 USP34 USP38 USP39 USP42 USP8 UTP11 UTP18 UTP3 UTP4 UTP6 UTY UVRAG VAC14 VAMP1 VCPIP1 VEZF1 VMA12 VPS37C WAC WAPL WARS2 WASL WBP2 WDR12 WDR18 WDR43 WDR48 WDR5 WDR73 WDR74 WDR75 WDR82 WHAMM WNK1 WNT9B WRAP53 WRNIP1 WWC1 WWTR1 XAB2 XPC XPO4 XPO5 XRCC6 YBX1 YDJC YJU2 YJU2B YKT6 YOD1 YRDC YTHDC1 YTHDF2 ZBTB21 ZBTB24 ZBTB33 ZBTB38 ZBTB40 ZBTB48 ZC3H15 ZC3H18 ZC3H3 ZC3H4 ZC3HC1 ZCCHC14 ZCCHC8 ZCWPW1 ZEB2 ZFP91 ZFR ZFY ZHX1 ZKSCAN2 ZMAT2 ZMYND11 ZMYND19 ZNF121 ZNF140 ZNF143 ZNF200 ZNF212 ZNF22 ZNF24 ZNF256 ZNF263 ZNF280C ZNF282 ZNF3 ZNF302 ZNF317 ZNF319 ZNF335 ZNF341 ZNF343 ZNF383 ZNF384 ZNF425 ZNF444 ZNF462 ZNF503 ZNF518B ZNF521 ZNF529 ZNF573 ZNF581 ZNF622 ZNF644 ZNF697 ZNF7 ZNF707 ZNF721 ZNF746 ZNF777 ZNF783 ZNF787 ZNF800 ZNF804A ZNF830 ZNHIT2 ZNHIT3 ZPR1 ZRANB1 ZSCAN16 ZSCAN21 ZSCAN5A ZSCAN9 ZSWIM6 ZUP1 ZXDB ZZZ3
Column: DataSheet_1.xlsx-Table_S2b-Unnamed_1

Genes (968): A2M A4GALT ABHD14A ABHD8 ABLIM3 ABR ACAD9 ACOX2 ACP2 ACTA2 ACTB ACTG1 ACTG2 ACTN1 ACTN4 ACTR1A ACTR3 ACVRL1 ADAM19 ADAM23 ADAMTS1 ADAMTSL4 ADAP2 ADCY9 ADM AEBP1 AGTRAP AHNAK AIG1 AK3 AKR1B1 AKR7A2 AKT1 AKTIP ALDH2 ALDH4A1 ALDOC ALG9 ALPK2 AMY1A AMY1B AMY1C ANGPT1 ANGPTL2 ANGPTL4 ANKRD13A ANKRD33 ANKRD9 ANO10 ANO4 ANPEP ANTKMT ANTXR1 ANXA1 ANXA5 AP1B1 AP1M1 APAF1 APH1B APLP2 APOBEC3F APP APPL2 ARF4 ARFGAP3 ARHGAP1 ARHGAP17 ARHGAP23 ARHGEF10 ARHGEF2 ARHGEF6 ARL2BP ARL6IP5 ARMCX1 ARMCX3 ARMCX6 ARPC1A ARPC4 ARPC5 ARSK ASAP2 ASAP3 ATL1 ATOX1 ATP1B1 ATP1B3 ATP5IF1 ATP5PF ATP6AP1 ATP6AP2 ATP6V0A1 ATP6V0E1 ATP6V0E2 ATP6V1A AXL B2M B4GALT1 BACE2 BBS1 BCAS4 BCAT1 BCKDK BCL2L2 BEX3 BGN BMP1 BMP4 BRD9 BSCL2 C1GALT1C1 C1QTNF1 C1QTNF5 C1R CAB39L CACNB3 CALD1 CALM3 CALR CALU CAMK2G CAMK2N1 CAP2 CAPN1 CAPN5 CARHSP1 CAST CAT CAV1 CAV2 CAVIN1 CBY1 CCBE1 CCDC106 CCDC150 CCDC92 CCL2 CCL5 CCM2 CCN1 CCN2 CCND1 CCND3 CCNG1 CCPG1 CCS CD248 CD44 CD47 CD63 CD68 CD81 CD82 CD9 CD99 CD99L2 CDC42EP5 CDC50A CDCP1 CDH11 CDH13 CDH6 CDK2AP1 CDK9 CEMIP2 CHAC1 CHN1 CHPF2 CHST14 CIB1 CKAP4 CLCC1 CLDN1 CLIC4 CLIP2 CLIP3 CLSTN1 CMTM3 CNN1 CNN2 CNN3 CNPY2 CNTNAP1 COL12A1 COL13A1 COL16A1 COL18A1 COL1A1 COL1A2 COL3A1 COL4A1 COL4A2 COL4A5 COL5A1 COL5A2 COL6A1 COL6A2 COL6A3 COL7A1 COLGALT1 COMMD6 COMMD7 COPG1 COPS8 COPZ2 CORO2A COX17 COX6C COX7A1 COXFA4 CPE CPQ CRELD1 CRELD2 CRIM1 CRIP2 CRISPLD2 CRTAP CRYAB CSDC2 CSPG4 CSRP1 CTHRC1 CTSA CTSB CTSC CTSF CTSK CTTN CUEDC1 CXXC5 CYB5A CYB5R1 CYB5R3 CYBA CYBRD1 CYGB CYP4V2 CYTL1 DACT3 DAG1 DAP DBNL DCN DCTN1 DDA1 DDAH1 DDIT4L DDOST DDR1 DDR2 DEGS1 DENND2A DENND3 DENND5A DERA DGCR6 DGKA DHDDS DHRS1 DHRS3 DIPK1A DKK3 DNALI1 DPH3 DPP4 DPP7 DRAM1 DSTN ECM1 EDEM2 EFS EHD1 EHD2 EMILIN1 EML1 ENG ENO2 EPB41L2 EPB41L5 EPRS1 ERGIC3 ESPNL EVA1B EVI5L EVL EXOC7 EXT2 F10 F2RL2 F3 FABP4 FAM13B FAM20C FAM43A FBLN1 FBLN5 FBN2 FCGRT FCHSD2 FERMT2 FEZ1 FGL2 FHIP2B FHOD1 FKBP10 FKBP11 FKBP14 FKBP2 FNBP1L FOS FOSB FOXN3 FRMD8 FSCN1 FSTL1 FSTL3 FXYD5 FZD2 FZD6 G6PC3 G6PD GABARAPL1 GABBR2 GAL3ST4 GALK1 GALNT5 GALT GAS6 GBA1 GBP3 GCG GET1 GFPT1 GGH GLA GLB1 GLCE GLIPR1 GLIPR2 GLT8D2 GMPPB GNPTG GNS GOLGA3 GPR162 GPSM1 GPX7 GRAMD1A GRAMD2B GREM1 GRK2 GRK7 GRN GSDME GSN GSTK1 GSTM1 GSTT1 GTF2IRD2B GUK1 HACD1 HBG1 HBG2 HDAC1 HES1 HEXB HIBADH HIGD1A HIPK2 HLA-DMA HNRNPK HSD11B1L HSD17B2 HSP90B1 HSPA1A HSPA2 HSPB1 HSPB3 HSPB7 HTRA1 IDH2 IER3IP1 IFI27L1 IFI27L2 IFI6 IFITM1 IFITM2 IFNAR2 IGDCC4 IGFBP5 IGFBP6 IGFBP7 IKBIP IL10RB IL11RA IL13RA1 IL1B IL7R ILK INPPL1 IRAG1 IRF9 ISG15 ITFG1 ITGA1 ITGA11 ITGA3 ITGA5 ITGAE ITGAV ITGB1 ITGB1BP1 ITGB5 ITM2B ITM2C ITPR3 JAM3 JMJD8 KDELR1 KDELR2 KDELR3 KDM5D KIAA0319L KLHL36 KLHL5 LACTB LAMA5 LAMB1 LAMB2 LAMP1 LAMP2 LAPTM4A LASP1 LAYN LBH LCLAT1 LDAF1 LDOC1 LGALS1 LGALS3 LGALS3BP LGALS8 LHFPL6 LLGL1 LMBRD1 LMCD1 LMF2 LMNA LMO4 LOX LOXL1 LOXL3 LOXL4 LPCAT3 LRFN3 LRP10 LRP3 LRPAP1 LRRC17 LRRC32 LRRN3 LTBP2 LUM LXN LY96 MAGED1 MAGED2 MAGED4B MAGEH1 MAMDC2 MAN1A2 MAN1B1 MAN1C1 MANBA MAP1A MAP1B MAP1LC3A MAP3K6 MAP4K2 MAPK7 MAPKAPK3 MASP1 MAST1 MCEE MFAP4 MFGE8 MFSD1 MFSD6 MGLL MGMT MGST2 MICAL1 MKKS MLEC MLLT11 MOB3C MPC1 MPRIP MRGPRF MSRB1 MSRB2 MSRB3 MT1A MT1G MT1X MT2A MTMR11 MUC1 MVP MX1 MXD4 MXRA5 MYADM MYH9 MYL12A MYL6 MYL9 MYLK MYO1C MYO9B MYOF NAAA NACC2 NADSYN1 NAGK NAP1L5 NBL1 NCSTN NDN NDRG4 NDUFB6 NEDD8 NEDD9 NENF NFE2L3 NFKBIZ NIBAN1 NIBAN2 NID2 NINJ1 NISCH NLGN2 NME2 NMRAL1 NNMT NNT NOMO2 NOTCH3 NPC2 NPR2 NSG1 NT5DC1 NTM NUCB1 NUCB2 NUDT18 NUDT2 NUDT22 NUPR1 NXN NYNRIN OAT OLFML3 OPTN ORMDL3 OSBPL1A OSTC P2RX4 P3H1 P3H2 P3H3 P4HA1 P4HA2 P4HB P4HTM PABPC1 PAG1 PALLD PALM PAM PAMR1 PARVA PCBD1 PCBP4 PCDH18 PCED1B PCOLCE PCSK7 PDE5A PDGFRB PDGFRL PDIA5 PDIA6 PDLIM1 PDXK PEA15 PERP PFN2 PGM1 PGM3 PGM5 PHACTR2 PHGDH PHLDB1 PHRF1 PIEZO1 PIGK PIGP PIGQ PIGS PIGT PIK3IP1 PITX1 PKDCC PLA2G15 PLA2G4B PLAAT3 PLAT PLAU PLAUR PLCD3 PLD3 PLEKHA2 PLIN3 PLOD1 PLOD2 PLOD3 PLS3 PLSCR3 PLTP PLXNA3 PLXNB2 PMM1 PMM2 PODN POFUT2 POGLUT1 POGLUT3 PON2 POTEF POTEM PPARG PPIB PPIC PPM1M PPP1CB PPP1R12C PPP1R14A PPP1R3C PRCP PRDX4 PRDX6 PRKCSH PRMT2 PROCR PROS1 PRRT3 PRSS12 PSAP PSAT1 PSG3 PSG4 PSG5 PSG9 PSME1 PTGDS PTGER1 PTGS1 PTK7 PTPMT1 PXDN QPCT RAB11A RAB11FIP3 RAB43 RABAC1 RAC2 RAI14 RALA RALGDS RASL11B RASSF7 RBCK1 RBM3 RCN1 RCN2 RCN3 RCOR3 RDH10 RECK REEP2 REEP5 RFXANK RGS10 RGS2 RHBDD2 RHBDF1 RHOBTB3 RHOQ RIN2 RIPOR3 RMDN3 RNASET2 RPN1 RPN2 RPS6KA2 RPS6KB2 RRAS RRM1 RTEL1 RTL8C RTN3 RTN4 S100A10 S100A16 S100A3 S100A6 SAMD14 SAR1A SARAF SCAP SCARF2 SCMH1 SCN9A SCPEP1 SCRN1 SCYL1 SDF2L1 SDF4 SEC13 SEC22B SEC23A SEC24D SEC61A1 SEC61G SEL1L3 SELENBP1 SELENOM SELENON SELENOS SELENOW SEMA3B SEMA4D SEPTIN11 SERF2 SERINC1 SERPINE1 SERPINF1 SERPINH1 SFRP1 SGCB SGCD SGCE SGSH SGSM2 SH3BGRL SH3KBP1 SH3PXD2A SHISA5 SIDT2 SIL1 SIPA1 SKIC8 SLC11A2 SLC12A9 SLC16A3 SLC20A2 SLC22A17 SLC25A4 SLC25A42 SLC26A11 SLC27A3 SLC2A1 SLC2A6 SLC33A2 SLC35A3 SLC35B2 SLC35E3 SLC37A4 SLC38A10 SLC38A6 SLC44A2 SLC66A3 SLC9D1 SLFN11 SMAD6 SMAGP SMARCA1 SMARCD3 SNAP23 SNAP25 SNRPN SNURF SNX14 SNX3 SOD2 SORT1 SPATA20 SPATS2L SPCS3 SPG7 SPOCD1 SPOCK1 SPON2 SRPX SRPX2 SRSF1 SRSF2 SRSF5 SRSF6 SRSF7 SSBP4 SSH3 SSR2 ST13 ST3GAL5 ST6GALNAC4 STARD5 STAT2 STK25 STK36 STMN3 STX12 SUCLG2 SULF1 SUN2 SUOX SUSD1 SVBP SVIL SYDE1 SYNC SYNCRIP SYNGR1 SYTL2 TACC1 TAGLN TAGLN2 TAPBP TAX1BP3 TBC1D2B TBL1X TBXAS1 TCEAL3 TCEAL9 TCIRG1 TCTN1 TEAD2 TEK TENT5C TESK1 TFPI TGFBI TGFBR2 TGM2 TGOLN2 THBS1 THY1 TIMP1 TIMP2 TINF2 TLN1 TM2D1 TM7SF3 TM9SF1 TM9SF2 TMBIM4 TMED1 TMED3 TMED7 TMED9 TMEM119 TMEM132A TMEM150A TMEM165 TMEM175 TMEM176A TMEM200A TMEM205 TMEM237 TMEM35A TMEM44 TMEM45A TMEM47 TMEM50B TMEM59 TMEM98 TMSB10 TMSB4X TMTC3 TNC TNFAIP1 TNFAIP3 TNFRSF14 TNFSF12 TNFSF4 TNS3 TOB1 TP53I11 TP53I13 TPCN2 TPD52L1 TPM1 TPM2 TPST1 TPST2 TRAK2 TRAM1 TRAM2 TRAPPC1 TRNP1 TRO TRPM4 TRPT1 TRPV2 TSLIG3A TSPAN17 TSPAN31 TSPAN9 TTC14 TTYH3 TUBA1A TUBA1B TUBA1C TUBA3D TUBB TUBB2A TUBB4B TUBB6 TUSC3 TWSG1 TXNDC15 TYRO3 UBE2D4 UBE2L6 UBE2Q2 UCHL1 UGGT2 UROS UTRN VAMP5 VASH1 VASN VCAN VCL VEGFC VEZT VKORC1 VKORC1L1 VMP1 VPS29 VTI1B VWA5A WDR55 WFS1 WNT5B WTIP XPR1 YIPF3 ZC3H13 ZCCHC24 ZFP36 ZFP36L1 ZFP90 ZMYM6 ZNF219 ZNF226 ZNF69
Column: DataSheet_1.xlsx-Table_S2b-Unnamed_8

Genes (35): ANXA1 ARMCX1 ASTN2 BTN3A2 C17orf100 CHD2 CLASRP CTNND1 DHFR2 E2F1 FOS FOSB FOXD4L1 FSCN1 GADD45G GMEB1 H2AJ ID2 IL20RB KAT5 KLF2 LIG4 MAFB MAX PARP10 PCYT2 PLEKHB2 PPP4R3A RNF44 STX19 TMEM14B TSPYL2 WDFY3 ZNF563 ZNF585A
Column: DataSheet_1.xlsx-Table_S2c-Unnamed_1

Genes (1290): A1BG ABAT ABCB10 ABCB6 ABCB7 ABCC11 ABHD11 ABHD2 ABHD3 ABHD6 ABI2 ABLIM1 ACAP2 ACAT2 ACBD6 ACER3 ACO1 ACOT4 ACOT7 ACOX2 ACTR3B ACVR2A ADA ADAM17 ADAMTS4 ADAT1 ADCK1 ADCY3 ADCY6 ADD1 ADD3 ADGRG4 ADO AFF1 AFF3 AFMID AFTPH AGAP1 AGFG1 AGL AHCTF1 AHNAK AHNAK2 AIF1 AIF1L AIFM1 AKAP7 AKTIP ALDH1B1 ALDH2 ALDH3B1 ALDH4A1 ALDH5A1 ALDH6A1 ALDOA ALG10B ALG8 ALG9 ALKBH1 ALKBH3 AMD1 AMFR AMMECR1 ANAPC4 ANAPC7 ANKFY1 ANKRD10 ANKRD34A ANKRD46 ANO1 ANTKMT ANXA5 ANXA6 ANXA9 AOC3 AP1M1 AP1M2 AP2A1 APIP APLP2 APOO AQP11 ARF1 ARFIP1 ARHGAP11A ARHGAP19 ARHGAP21 ARHGEF10 ARHGEF6 ARID2 ARL15 ARL6 ARL6IP1 ARL6IP4 ARL6IP5 ARL6IP6 ARMC1 ARMC10 ARPC5 ARRDC1 ARSG ARTN ASAP1 ASB3 ASB8 ASCC3 ASIC1 ASMTL ASPM ASPSCR1 ASS1 ASTN2 ATF6 ATF6B ATG10 ATG2B ATG4B ATG4C ATL1 ATP1A1 ATP1B1 ATP1B3 ATP23 ATP2A2 ATP2C1 ATP5IF1 ATP5MF ATP5PB ATP6V1B1 ATPSCKMT ATRN AUH AURKA AVEN AZGP1 B3GALNT1 B3GAT1 B3GNT4 B3GNT6 B4GALT7 B9D1 BABAM2 BACE1 BACE2 BAZ2B BBS7 BBS9 BCKDHB BCL2A1 BCL2L1 BDH1 BFSP1 BICRAL BID BIN1 BIRC5 BMF BMPR1A BMPR2 BOK BRCC3 BRWD1 BSPRY BTBD10 BTBD7 C19orf33 C1GALT1 C1RL C2CD2 C5 CADPS2 CALCOCO1 CALD1 CALM1 CALU CAMK2N1 CAP2 CAPNS1 CAPS CAPZB CARMIL1 CASP7 CAST CBR1 CBR3 CCDC102A CCDC126 CCDC25 CCDC34 CCDC77 CCDC88B CCDC90B CCL3L1 CCL3L3 CCNA2 CCNH CCNY CCSER2 CD151 CD24 CD46 CD74 CD79A CDC14A CDC20B CDC40 CDC42BPA CDK5RAP2 CDK5RAP3 CELSR2 CENPF CEP44 CEPT1 CFAP97 CFC1B CFDP1 CFL2 CFLAR CGNL1 CGRRF1 CHCHD10 CHCHD4 CHCHD6 CHEK2 CHFR CHM CHPT1 CHRNA1 CHST1 CHST14 CHTF8 CIBAR1 CISD1 CISD2 CKAP2 CKMT1A CKMT1B CKMT2 CLASP2 CLDN8 CLEC2D CLEC3A CLMN CLSTN1 CLYBL CMTM7 CMTM8 CNN3 CNOT7 CNTNAP2 COBLL1 COL12A1 COL18A1 COL4A5 COL4A6 COLQ COMMD1 COMMD10 COMMD5 COP1 COPA COPG2 COPS4 COQ3 COX10 COX7B2 CPD CPE CPEB3 CPN2 CPNE1 CPNE3 CPQ CPT1A CPXM1 CRADD CREB3L4 CREG1 CRTAP CRYL1 CSNK1A1 CSNK1G3 CSTF2 CTNNAL1 CTNNB1 CTNNBL1 CTR9 CTSC CTSH CTSZ CUTA CWC27 CWF19L2 CXXC5 CYB5A CYBRD1 CYP4V2 DAAM1 DAG1 DARS1 DBNL DCAF10 DCAF5 DCTD DCUN1D5 DDAH1 DDOST DDT DDX31 DDX47 DEAF1 DEGS2 DELE1 DENND10 DEPDC1B DEPDC4 DFFA DGUOK DHCR24 DHPS DIAPH3 DICER1 DIS3L DLAT DLG2 DMTN DNAJC1 DNAJC10 DNAJC15 DNAJC22 DNAJC24 DNAJC3 DNM1L DOCK10 DOCK11 DPAGT1 DPH5 DPH6 DPY30 DSG2 DSP DTNA DTNBP1 DUSP22 DUT DYM DYNC2I1 DYNC2LI1 E2F5 EARS2 ECD ECHDC3 EED EEF1A1 EEF1AKMT1 EFCAB14 EFEMP1 EFHC1 EFS EHMT1 EID1 EIF3K EIF3M EIPR1 ELF5 ELL2 ELMO2 ELOVL4 ENOPH1 ENPP1 ENPP5 ENTPD6 EPHA8 EPHX2 EPN3 ERCC8 ERGIC3 ETFA ETFDH ETNK2 EVL EXOC4 EXOSC3 EXT2 EXTL2 FAF1 FAHD1 FAM156A FAM174A FAM234A FARS2 FASTK FASTKD2 FBXO17 FBXO21 FBXO7 FBXW11 FBXW9 FCGR2B FCHO1 FDFT1 FDPS FGF18 FGFR4 FGGY FHIP2A FJX1 FKBP1B FKBP2 FNDC3B FNIP1 FOCAD FOXJ3 FOXP1 FRMD3 FSTL1 FTO FUCA2 FURIN FYRD1 FZD1 G2E3 GAB1 GALC GALK2 GALNT1 GALNT10 GALNT11 GALNT12 GALNT18 GAMT GAPDH GAS6 GATB GCAT GCDH GCSH GEMIN8 GFM1 GFM2 GFOD1 GINS4 GK GLB1 GLCE GLDC GLRB GLRX3 GLS GLT8D1 GLUD1 GMCL1 GMDS GMPPB GMPS GNA12 GNAQ GNB4 GNG10 GNG12 GOLGA4 GOLGA7B GOLM2 GOLPH3L GOT2 GPHN GPR180 GPR19 GPR37L1 GRB2 GRHPR GRINA GRIPAP1 GSR GSTM1 GSTM2 GSTZ1 GTF2A2 GXYLT1 H2AZ2 HADHB HDGFL3 HEG1 HERC4 HIBADH HJURP HK1 HLA-DRB3 HLTF HMBOX1 HMBS HMG20B HMGCS2 HMGXB4 HNRNPA3 HNRNPR HOMER2 HPCAL1 HPN HPS3 HRH1 HSD17B8 HSPBP1 HSPD1 HTRA1 IARS2 ICAM3 ICE2 ICMT IDH2 IFI27 IFI27L1 IFI35 IFI44 IFT27 IGDCC3 IGF2BP2 IGFBP6 IGFBP7 IGSF3 IL10RB IL13RA1 IL1RAP IL33R IL4R IMMP1L INPPL1 IPO5 IPO7 IQGAP3 IREB2 IRF2BP2 IRS1 ISCA2 ISOC2 ITFG1 ITGB1 ITGB3BP ITPKA ITPKB ITPR1 IVD IVNS1ABP JPH2 JPT1 KANK1 KANK2 KAT2B KATNAL2 KAZALD1 KCNK10 KCNK2 KCNMA1 KCNMB4 KCNQ2 KCTD1 KCTD3 KDELR2 KDELR3 KHNYN KIAA0319L KIAA0513 KIAA0586 KIF3B KIF4A KIFC1 KIFC2 KITLG KLHL13 KLHL17 KLHL42 KLHL5 KRIT1 KRR1 KRT13 LAMC1 LAMP2 LANCL1 LARGE1 LARGE2 LARP1B LARS2 LCMT1 LDAF1 LDHA LEPR LHFPL6 LIG3 LIMCH1 LMAN2L LMCD1 LMLN LONP2 LPAR1 LRBA LRPPRC LRR1 LRRC1 LRRC20 LRRCC1 LRRN1 LRRN2 LTBP2 LUZP1 LYAR LYPD6B LYPLA2 MACROD1 MACROH2A1 MAN1A2 MAN2A1 MAP1A MAP2K4 MAP2K5 MAP3K10 MAP6D1 MAP7 MAPKAP1 MARCHF2 MARCHF3 MARS2 MATN2 MB MBD3 MBNL1 MBTPS1 MBTPS2 MCAT MCF2L MCOLN2 MDFIC MED1 MED27 MEN1 METTL15 METTL27 METTL9 MFN1 MFSD6 MGAT4A MGAT5B MGP MIB1 MIIP MINDY1 MIPEP MKLN1 MKX MLEC MMAB MMEL1 MMP28 MOB4 MOCS2 MPC1 MPP1 MPP2 MPRIP MPST MRPL22 MRPL24 MRPL27 MRPL3 MRPL39 MRPL42 MRPL43 MRPL52 MRPS14 MRPS23 MRPS27 MRPS28 MRPS35 MSMO1 MSRA MSRB1 MSRB3 MST1 MTARC1 MTCP1 MTHFD1L MTHFS MTMR9 MTOR MTX2 MYBL2 MYL9 MYO10 MYO1C MYO5A MYO5C N4BP2L2 NAA10 NAAA NACA NAGA NAGK NAP1L1 NARS2 NBAS NBPF10 NBPF20 NBPF8 NCAM2 NCAPG NCEH1 NCK1 NCKAP5L NCOA1 NCS1 NDE1 NDFIP1 NDP NDRG2 NDRG3 NDUFA10 NDUFB7 NDUFB8 NDUFS1 NECAB3 NEK11 NELFB NF1 NFAT5 NFS1 NHP2 NIBAN1 NIBAN2 NIN NIPA2 NME7 NMNAT2 NMNAT3 NMU NNT NOC2L NOL10 NOMO1 NOMO2 NOTCH2 NPDC1 NPEPPS NPNT NPPA NPR1 NPTN NQO1 NR2F6 NR3C2 NRIP1 NSF NSUN7 NTAQ1 NTN4 NUDT2 NUDT21 NUDT6 NUDT9 NUFIP1 NUMB NUMBL NUP107 NUP43 OAS3 ODAD3 OGDHL OGG1 OIP5 OLFML3 OSBPL10 OSBPL8 OSGEPL1 OSTM1 OTUD3 P2RX2 P2RY2 P2RY6 PABPC3 PAFAH2 PAIP1 PALM2AKAP2 PAM PAMR1 PANK1 PAOX PAPSS2 PAQR3 PARD6B PARP10 PARVA PATJ PBK PBX3 PCGF5 PCNA PCP4 PDCD4 PDCD6IP PDCL PDE5A PDGFB PDGFC PDIA5 PDIA6 PDK2 PDP1 PDPR PDSS2 PDYN PDZK1 PEPD PEX7 PFKFB3 PGAM4 PGM1 PGR PHC1 PHLDA1 PHOSPHO2 PIAS2 PICALM PIGB PIGM PIGN PIGS PIGT PIGV PIGZ PIK3C2A PINK1 PKD1L1 PKP4 PLA2G12A PLAAT3 PLCE1 PLCH1 PLEC PLOD1 PNCK PNPO PNPT1 POGLUT3 POLA1 POLD2 POLR1B POLR3K POT1 POTEF PPA2 PPIC PPID PPIL3 PPM1B PPM1G PPM1H PPM1K PPP1CB PPP2R2C PPP2R5A PPP2R5C PPP3R1 PPP4R4 PRAMEF7 PRCP PRKAA1 PRKCH PRKCSH PRKD3 PRLR PRORP PRPF8 PRR15 PRR5 PRRC2C PRSS23 PRXL2B PSEN1 PSG2 PSG3 PSG6 PSMD14 PSMD6 PSME3IP1 PSMG1 PTGER3 PTGER4 PTGFRN PTGR1 PTGR3 PTK2 PTP4A2 PTPN1 PTPN7 PTPRK PXDN PXK PXMP2 PXMP4 PXN PXYLP1 QTRT1 RAB15 RAB31 RAB7A RABEPK RABGAP1 RABGEF1 RAC1 RAD51C RAE1 RALA RALGAPA1 RALGPS1 RALGPS2 RANBP3L RAP1B RAP1GDS1 RAP2C RAPH1 RASA1 RASSF5 RAVER2 RBBP8 RBM33 RBM41 RBM47 RBPMS RBSN RCBTB1 RCN2 REEP3 REEP5 RERG RETREG1 RGL1 RGS11 RHBDF2 RHBDL1 RHPN2 RIF1 RLN2 RMND5B RMP64 RNASE4 RNF13 RNF144B RNF149 RNF152 RNF26 RNF38 RNPS1 RPA3 RPGR RPL32 RPL34 RPL37 RPL39L RPSA RPTOR RRM1 RSF1 RTN3 RUFY3 RUVBL1 RXRA RXRG S100A13 S100A4 SACK1F SACM1L SAMD1 SAMD9 SATB1 SBF2 SCAF11 SCAMP1 SCCPDH SCIN SCML2 SCNN1D SDC2 SDHA SDHC SEC11C SEC22A SEC62 SECTM1 SELENOT SEMA4F SEMA4G SEPTIN6 SERBP1 SERPINB1 SERPINI1 SERTAD4 SEZ6L2 SF3B1 SGF29 SGO2 SH2D5 SH3BGRL SHB SHISA2 SHMT1 SHTN1 SIDT1 SIL1 SIPA1 SIRPA SIVA1 SKAP1 SKP1 SKP2 SLC11A2 SLC22A23 SLC22A4 SLC24A3 SLC25A13 SLC25A14 SLC25A15 SLC25A17 SLC25A20 SLC2A8 SLC30A5 SLC30A7 SLC30A9 SLC31A1 SLC35A1 SLC35A3 SLC35F2 SLC36A4 SLC39A11 SLC39A3 SLC39A8 SLC45A4 SLC46A3 SLC47A1 SLC66A3 SLC71A2 SLC7A8 SLC9A5 SLC9A6 SLCO1B1 SLCO2A1 SLF2 SLITRK4 SLURP1 SMAD7 SMARCC2 SMC2 SMG7 SMS SMYD2 SNAPC3 SNRNP40 SNRPD1 SNRPN SNX14 SOCS4 SOD3 SORD SOWAHC SOX13 SPATA7 SPATS2L SPCS1 SPCS2 SPEF2 SPG21 SPINK5 SPINT1 SPRN SPRYD7 SPTSSB SQLE SRA1 SRPK2 SRPRB SRR SRSF10 SRSF7 SRSF9 SRXN1 SS18 SSBP2 SSNA1 ST14 ST7 STAM2 STARD3NL STAU2 STEAP3 STK26 STK39 STRBP STX12 STX8 SUCLA2 SULF1 SULT2B1 SUMF1 SUSD1 SUV39H2 SVIL SYN2 SYNC SYNGR1 SYNJ2BP SYT15 SYTL4 TAB1 TAF1 TANK TAPBP TASP1 TBC1D12 TBC1D3F TBL3 TCEA1 TCF12 TCL1B TDRKH TENT5C TEX9 TFDP1 TGFBR3 TGFBRAP1 THADA THOC7 THRSP TIA1 TIAM1 TIMP2 TIPRL TLCD4 TM9SF1 TMED7 TMEM106B TMEM123 TMEM131 TMEM132A TMEM134 TMEM139 TMEM144 TMEM167A TMEM168 TMEM170B TMEM191B TMEM45B TMEM50A TMEM67 TMEM69 TMEM9 TMEM97 TMX1 TMX2 TMX4 TNC TNNI2 TNNT1 TNRC6B TOM1L1 TOPBP1 TP53BP2 TPI1 TPM1 TPM3 TPRKB TPST2 TRAK2 TRAM2 TRAP1 TRIM13 TRIM25 TRIM3 TRIM44 TRIM9 TRMT2A TROAP TRUB1 TSEN34 TSPAN13 TSPAN3 TSPAN33 TSPAN4 TST TTC17 TTC39B TTI1 TUBB TUBG1 TULP4 TWSG1 TXN TXNDC15 TXNDC5 TYMS UBA5 UBB UBE2D3 UBE2E2 UBE2F UBE2H UBE2W UBE3D UBL3 UBQLN1 UBR3 UBR5 UBR7 UCHL5 UFD1 UGCG UGGT1 UGP2 UGT3A2 UNKL UQCC1 USO1 USP13 USP14 USP48 USP9X UXT VAC14 VAMP4 VAMP8 VARS1 VAV3 VCL VEPH1 VIPR1 VKORC1L1 VOPP1 VPS13A VPS13C VPS26B VPS36 VPS45 VPS8 VRK2 VTA1 VWA3A VWA5A WDR12 WDR33 WDR35 WDR4 WDR45B WDR5 WDR7 WHAMM WT1 XG XPO4 XPR1 XRCC5 XYLT1 YAF2 YIF1B YIPF1 YWHAZ ZBTB21 ZBTB4 ZBTB44 ZBTB46 ZBTB7B ZC3HAV1 ZC3HAV1L ZDHHC16 ZDHHC9 ZFAND3 ZFAND6 ZFPM2 ZFYVE21 ZFYVE27 ZMPSTE24 ZNF107 ZNF207 ZNF214 ZNF25 ZNF266 ZNF277 ZNF33B ZNF407 ZNF552 ZNF557 ZNF573 ZNF706 ZNF775 ZYG11B
Column: DataSheet_1.xlsx-Table_S2c-Unnamed_9

Paper: PMC11097164 (part 1 of 2)
